Gene lists read by software from the paper's tables and supplementary files (Rummagene). Names were converted to human gene symbols, whatever the organism studied; row order is not kept.

Genes (7): TMEM181, DSCAML1, DGLUCY, SLFN12L, SAMD3, ZNF780A, ZNF700
Column: viruses-12-00481.nxml--Transcript_in_HIV-_Cells
Caption: the selection of 8 puteins potentially encoded by 5 HERV loci, as described in **Table 3**  HERV-derived putative proteins-DSCAML1ZNF8 - ERVK3-1ZNF493SLFN12L

Paper: PMC7232394
